Paper: PMC9014605
Gene lists read by software from the paper's tables and supplementary files (Rummagene). Names were converted to human gene symbols, whatever the organism studied; row order is not kept.

Column: 12920_2022_1237_MOESM1_ESM.xlsx-Sheet1-Supplementary_Table_1_Dysregulated_genes_in_POLR3B_mutants_patients
Caption: the parameter of p-value less than 0.05. We detected 532 differentially expressed genes, with 3**1**  Additional file 1. Supplementary Table 1. Dysregulated genes in POLR3B mutants patients
Genes (437): ABCA1, ABCA13, ABCC5, ABCG1, ACHE, ACSS2, ADAP2, ADCY9, ADGRE1, ADGRG1, ADGRG3, ADPRS, AFAP1, AFDN, ALDH1A1, ALOX5AP, ALS2CL, ANGPT1, ANP32B, ANXA1, APMAP, APOBEC3C, ARHGAP42, ARHGEF10L, ARV1, ASB2, ATAD5, ATP5MJ, ATP6V0B, ATP6V0D1, ATP6V1A, ATP8B1, AURKAIP1, B4GALT3, BAG1, BAIAP3, BEND2, BLVRB, BRMS1, BUB1, C3AR1, C4BPA, CACNB3, CAMP, CATSPERG, CCDC152, CCDC80, CCL3, CCNJL, CCNYL1, CD101, CD14, CD151, CD180, CD24, CD274, CD2AP, CD3D, CD3G, CD5, CD52, CD82, CD8A, CD8B, CDC34, CDIPT, CDK5R1, CDKN2D, CDKN3, CDYL2, CEBPD, CEBPE, CEP290, CEP57L1, CFD, CHI3L1, CHST2, CLC, CLCN4, CLDN5, CLEC12A, CLEC4C, CLIC3, CMTM5, COL1A2, COMMD6, CORO2A, COX7B, COX7C, CRAT, CRISPLD2, CRPPA, CSNK1A1L, CSTA, CXCR1, CYBA, CYP27A1, CYP4V2, DAPK3, DBI, DDR1, DDX11, DEFA3, DESI1, DGAT2, DNAI4, DNAJB2, DPP4, DPYSL2, DTHD1, DUSP1, DUSP2, DYNC2LI1, EEF1B2, EGFL7, EIF2S3B, ELOF1, ELOVL7, EML6, ENGASE, EPN2, EPSTI1, ERP27, EZH2, F13A1, FAM174A, FBN2, FBXO33, FBXO41, FES, FHL1, FIS1, FKBP8, FRRS1, GABBR1, GAD1, GAK, GATA1, GATM, GBP4, GCAT, GGTA1, GIMAP2, GMFG, GNAZ, GP9, GPBAR1, GPR108, GPR146, GPR162, GUCD1, GUCY1A1, GUK1, GZMA, GZMM, H1-0, H2AC12, H2AC20, H2AJ, H2BC26, H3C13, H3C8, HBA1, HBA2, HBB, HBM, HBQ1, HCFC1, HERC5, HLA-DQA1, HLA-DQA2, HLA-DQB1, HLA-DRB5, HPRT1, HSP90AA1, ICAM3, IDO1, IFI27, IFI44, IFI44L, IFIT5, IFITM3, IL18R1, IL1R2, IL3RA, IL5RA, IRF2BPL, IRS2, ISOC2, ITGA2B, ITGB3, ITLN1, KANK2, KAZN, KBTBD11, KEL, KIAA2013, KIF11, KIFC3, KLC3, KLF1, LAIR2, LARP4, LGALS2, LMAN2, LSS, LY96, LYL1, MAVS, MELK, METRNL, MFAP3L, MGST1, MINPP1, MKRN3, MME, MMP8, MMP9, MMRN1, MPST, MRC2, MRPL22, MRPL23, MRPL35, MRPS33, MTARC1, MX1, MXRA7, MYADM, MYL4, MYLIP, MYO7B, MYOF, MYOM2, NCAPG2, NDRG2, NDUFS4, NEBL, NFKBIA, NFXL1, NIFK, NKX3-1, NLRP12, NLRP2, NLRP6, NME1-NME2, NPL, NUDT18, NUDT7, ODC1, OLFM4, OST4, P2RX7, P2RY2, PALS2, PAM, PAX8, PBX4, PCSK6, PDZK1IP1, PF4, PF4V1, PFDN4, PFDN5, PHACTR4, PHC2, PHF7, PIAS3, PIK3R6, PIM1, PIP5KL1, PLA2G4C, PLCXD1, PLOD1, PLSCR3, PMAIP1, PMF1, POPDC2, PPARA, PPARGC1B, PPM1F, PRDM5, PRDX5, PROS1, PRRG4, PRSS33, PTCRA, PTGDR2, PTGS1, PTPRO, PYCARD, QSER1, R3HDM4, RAB20, RAB3IL1, RAB44, RABAC1, RALGDS, RAMP3, RANGAP1, RASL11A, RBAK, RBBP8, RBM38, RDX, RGS12, RHBDD2, RILP, RNASE2, RNASE6, RNF182, ROPN1L, RPH3A, RPL17, RPL21, RPL23, RPL26, RPL27, RPL31, RPL34, RPL35, RPL39, RPL41, RPL7, RPL9, RPS16, RPS17, RPS21, RPS24, RPS26, RPS27, RPS27A, RPS3A, RPS7, RRP1B, RSAD2, RSL24D1, RUBCNL, RUNDC3A, S100A8, S1PR3, S1PR4, SAMHD1, SCOC, SDC2, SELP, SEPTIN8, SH3BGRL2, SH3BP5L, SH3GL1, SHKBP1, SHTN1, SIMC1, SIPA1L2, SIVA1, SLC12A1, SLC25A20, SLC29A1, SLC43A1, SLC6A16, SLC71A2, SMAD3, SMARCC1, SMIM3, SMN2, SMOX, SMPD3, SNN, SNRPD2, SNRPG, SNTB1, SNX18, SNX4, SPATS2, SPTAN1, SPX, SRXN1, ST6GALNAC4, STK11, STRAP, SUB1, SUCLA2, SULT1A1, SULT1A2, SWT1, SYTL3, SYTL4, TACSTD2, TALDO1, TBC1D14, TBCA, TDRD3, TDRD9, TESC, TEX9, THEMIS, TMA7, TMCC2, TMCC3, TMEM214, TMEM268, TMEM273, TOB1, TOMM7, TPST1, TRAF3, TRAM2, TRIM14, TSEN34, TSLIG1, TSPAN2, TSPO, TSPYL2, TST, TUBB2A, TUBB4B, UBTD1, UBXN6, UCP2, UPF3A, UQCRB, USP10, VAMP8, VBP1, VNN1, VPS51, VRK1, WDR45, WDR76, XAF1, ZC3H18, ZNF273, ZNF286A, ZNF559-ZNF177, ZNF621, ZNF683, ZNF92

Column: 12920_2022_1237_MOESM1_ESM.xlsx-Sheet1-Unnamed_1
Caption: the parameter of p-value less than 0.05. We detected 532 differentially expressed genes, with 3**1**  Additional file 1. Supplementary Table 1. Dysregulated genes in POLR3B mutants patients
Genes (439): ABCA1, ABCA13, ABCC5, ABCG1, ACHE, ACSS2, ADAP2, ADCY9, ADGRE1, ADGRG1, ADGRG3, ADPRS, AFAP1, AFDN, ALDH1A1, ALOX5AP, ALS2CL, ANGPT1, ANP32B, ANXA1, APMAP, APOBEC3C, ARHGAP42, ARHGEF10L, ARV1, ASB2, ATAD5, ATP5MJ, ATP6V0B, ATP6V0D1, ATP6V1A, ATP8B1, AURKAIP1, B4GALT3, BAG1, BAIAP3, BEND2, BLVRB, BRMS1, BUB1, C3AR1, C4BPA, CACNB3, CAMP, CATSPERG, CCDC152, CCDC80, CCL3, CCNJL, CCNYL1, CD101, CD14, CD151, CD180, CD24, CD274, CD2AP, CD3D, CD3G, CD5, CD52, CD82, CD8A, CD8B, CDC34, CDIPT, CDK5R1, CDKN2D, CDKN3, CDYL2, CEBPD, CEBPE, CEP290, CEP57L1, CFD, CHI3L1, CHST2, CLC, CLCN4, CLDN5, CLEC12A, CLEC4C, CLIC3, CMTM5, COL1A2, COMMD6, CORO2A, COX7B, COX7C, CRAT, CRISPLD2, CRPPA, CSNK1A1L, CSTA, CXCR1, CYBA, CYP27A1, CYP4V2, DAPK3, DBI, DDR1, DDX11, DEFA3, DESI1, DGAT2, DNAI4, DNAJB2, DPP4, DPYSL2, DTHD1, DUSP1, DUSP2, DYNC2LI1, EEF1B2, EGFL7, EIF2S3B, ELOF1, ELOVL7, EML6, ENGASE, EPN2, EPSTI1, ERP27, EZH2, F13A1, FAM174A, FBN2, FBXO33, FBXO41, FES, FHL1, FIS1, FKBP8, FRRS1, GABBR1, GAD1, GAK, GATA1, GATM, GBP4, GCAT, GGTA1, GIMAP2, GMFG, GNAZ, GP9, GPBAR1, GPR108, GPR146, GPR162, GUCD1, GUCY1A1, GUK1, GZMA, GZMM, H1-0, H2AC12, H2AC20, H2AJ, H2BC26, H3C13, H3C8, HBA1, HBA2, HBB, HBM, HBQ1, HCFC1, HERC5, HLA-DQA1, HLA-DQA2, HLA-DQB1, HLA-DRB5, HPRT1, HSP90AA1, ICAM3, IDO1, IFI27, IFI44, IFI44L, IFIT5, IFITM3, IL18R1, IL1R2, IL3RA, IL5RA, IRF2BPL, IRS2, ISOC2, ITGA2B, ITGB3, ITLN1, KANK2, KAZN, KBTBD11, KEL, KIAA2013, KIF11, KIFC3, KLC3, KLF1, LAIR2, LARP4, LGALS2, LMAN2, LSS, LY96, LYL1, MARCHF1, MAVS, MELK, METRNL, MFAP3L, MGST1, MINPP1, MKRN3, MME, MMP8, MMP9, MMRN1, MPST, MRC2, MRPL22, MRPL35, MRPS33, MT-CO2, MT-CO3, MT-CYB, MT-ND3, MT-ND5, MX1, MXRA7, MYADM, MYL4, MYLIP, MYO7B, MYOF, MYOM2, NCAPG2, NDRG2, NDUFS4, NEBL, NFKBIA, NFXL1, NIFK, NKX3-1, NLRP12, NLRP2, NLRP6, NME1-NME2, NPL, NUDT18, NUDT7, ODC1, OLFM4, OST4, P2RX7, P2RY2, PAM, PAX8, PBX4, PCSK6, PDZK1IP1, PF4, PF4V1, PFDN4, PFDN5, PHACTR4, PHC2, PHF7, PIAS3, PIK3R6, PIM1, PIP5KL1, PLA2G4C, PLCXD1, PLOD1, PMAIP1, PMF1, POPDC2, PPARA, PPARGC1B, PPM1F, PRDM5, PRDX5, PROS1, PRRG4, PRSS33, PTCRA, PTGDR2, PTGS1, PTPRO, PYCARD, QSER1, R3HDM4, RAB20, RAB3IL1, RAB44, RABAC1, RALGDS, RAMP3, RANGAP1, RASL11A, RBAK, RBBP8, RBM38, RDX, RGS12, RHBDD2, RILP, RNASE2, RNASE6, RNF182, ROPN1L, RPH3A, RPL17, RPL21, RPL23, RPL26, RPL27, RPL31, RPL34, RPL35, RPL39, RPL41, RPL7, RPL9, RPS16, RPS17, RPS21, RPS24, RPS26, RPS27, RPS27A, RPS3A, RPS7, RRP1B, RSAD2, RSL24D1, RUBCNL, RUNDC3A, S100A8, S1PR3, S1PR4, SAMHD1, SCOC, SDC2, SELP, SEPTIN8, SH3BGRL2, SH3BP5L, SH3GL1, SHKBP1, SHTN1, SIMC1, SIPA1L2, SIVA1, SLC12A1, SLC25A20, SLC29A1, SLC43A1, SLC6A16, SLC71A2, SMAD3, SMARCC1, SMIM3, SMN2, SMOX, SMPD3, SNN, SNRPD2, SNRPG, SNTB1, SNX18, SNX4, SPATS2, SPTAN1, SPX, SRXN1, ST6GALNAC4, STK11, STRAP, SUB1, SUCLA2, SULT1A1, SULT1A2, SWT1, SYTL3, SYTL4, TACSTD2, TALDO1, TBC1D14, TBCA, TDRD3, TDRD9, TESC, TEX9, THEMIS, TMA7, TMCC2, TMCC3, TMEM214, TMEM268, TMEM273, TOB1, TOMM7, TPST1, TRAF3, TRAM2, TRIM14, TSEN34, TSLIG1, TSPAN2, TSPO, TSPYL2, TST, TUBB2A, TUBB4B, UBTD1, UBXN6, UCP2, UPF3A, UQCRB, USP10, VAMP8, VBP1, VNN1, VPS51, VRK1, WDR45, WDR76, XAF1, ZC3H18, ZNF273, ZNF286A, ZNF559-ZNF177, ZNF621, ZNF683, ZNF92

Column: 12920_2022_Article_1237.nxml--Gene_symbol
Caption: greater number of DEGs were FOXC1, GATA2, FOXL1, YY1, NF1C, STAT1, and ELK4 (Table **7**)  Transcription factor binding siteTranscription factors using JASPER databaseFOXC1GATA2YY1FOXL1NFICPPARGE2F1PRRG4hsa-mir-92a-3p
Genes (30): ADGRG1, ADPRS, ARV1, ATP6V1A, ATP8B1, CEP290, CLCN4, COX7B, CRPPA, CYP27A1, DDX11, EEF1B2, EZH2, FHL1, GATM, HCFC1, HPRT1, IRF2BPL, KIF11, KLF1, NDUFS4, PAX8, RBBP8, SAMHD1, SMAD3, SPTAN1, TSEN34, TUBB2A, VRK1, WDR45

Column: 12920_2022_Article_1237.nxml--Gene
Genes (8): E2F1, FOXC1, FOXL1, GATA2, NFIC, PPARG, PRRG4, YY1

Column: 12920_2022_1237_MOESM2_ESM.xlsx-Sheet1-Supplementary_Table2_details_of_the_hub_genes
Caption: Additional file 2. Supplementary Table 2. Details of the hub genes
Genes (33): ANXA1, APP, CDK2, CUL3, EEF1B2, EGFR, ELAVL1, EZH2, FN1, HSP90AA1, KIFC3, MDM2, PAN2, RPL17, RPL23, RPL26, RPL31, RPL35, RPL7, RPL9, RPS16, RPS24, RPS27, RPS3A, RPS7, SMARCC1, SMN2, SPTAN1, TP53, TRAF3, TUBB2A, TUBB4B, VCAM1
